Source: Rummagene, which extracts columns of genes from supplementary tables. Genes are given as human symbols even where the study used another organism, and not in the table's order.

Genes (17): SMAD4, PPP3CB, MAPK8, ZAP70, SMAD2, CD247, MAPK1, MAPK9, PLCG1, IL4R, STAT5B, HSP90AA1, NFKBIE, CD4, AHR, IL2RG, IRF4
Column: microorganisms-11-00601.nxml--Gene_Name
Caption: S3, these DEPs act as core proteins to influence the downregulation of this pathway (**Table 2**)  Core proteins that inhibited the differentiation of Th17 cellsSLA-DRA1MAPK8AHRTGFβR1SLA-DQB1LA-DRβ-dSLA-DQA1SMAD2SMAD4HSP90AA1LOC102158035TGFβ1PLCG1CD4IRF4SLA-DMBIL4RNFKBIEPPP3CBIL2RGSTAT5BMAPK1MAPK9CD247ZAP70

Paper: PMC10056668
